Paper: PMC11908317
Gene lists read by software from the paper's tables and supplementary files (Rummagene). Names were converted to human gene symbols, whatever the organism studied; row order is not kept.

Column: media-1.pdf-0-Cohort
Genes (6): GLI3, FBN1, BRD4, FBXL4, EHMT1, FGD1

Column: media-1.pdf-4-Cohort
Genes (6): PTPN11, SCN2A, SATB2, RPGRIP1, SAMD9L, NF1

Column: media-1.pdf-5-Cohort
Genes (7): SMARCB1, SMARCC2, SCO2, SMAD3, SETD2, SPTAN1, SCN2A

Column: media-1.pdf-7-Cohort
Genes (9): SUOX, TGFBR1, ZFX, SPTAN1, TBX1, TBCK, UMOD, TBX5, WWOX

Column: media-1.pdf-8-cohort
Genes (5): RERE, ANKRD11, CHD8, LMNA, CTCF

Column: media-1.pdf-11-cohort
Genes (6): FBXL4, CNTNAP2, HMGCS2, SETD2, MPV17, SUOX

Column: media-1.pdf-13-Cohort
Genes (31): SCN2A, MPV17, NBAS, RPGRIP1, EHMT1, RERE, ANKRD11, NF1, SCO2, KCNH5, BRD4, CLDN16, ITPR1, CHD8, IKZF1, FBXL4, FGD1, ATP13A2, CTCF, CNTNAP2, HMGCS2, FBN1, AIRE, KDM6A, ACADM, SETD2, LMNA, CYP21A2, SAMD9L, PTPN11, GLI3

Column: media-1.pdf-14-Cohort
Genes (13): SMARCB1, SPTAN1, TGFBR1, WWOX, UMOD, SUOX, ZFX, SMAD3, TBCK, TBX1, TBX5, SMARCC2, ZMYM3
